Paper: PMC11574145
Source: Rummagene, which extracts columns of genes from supplementary tables. Genes are given as human symbols even where the study used another organism, and not in the table's order.

Column: 41531_2024_839_MOESM1_ESM.xlsx-SuppTable4-Supplemental_Table_4_Linear_RNA_differential_expression_analysis_adjusted_by_age_sex_and_normalized_cell_counts
Genes (113): AHCTF1, AKAP7, ANKAR, ANKFY1, ARAP2, ARHGEF12, ARID2, ATAD2, ATG7, BACH2, BRIP1, CAPRIN1, CCDC138, CCSER2, CCT2, CD36, CD44, CDKN3, CLK1, DAP3, DHTKD1, DPF3, ELF2, ETFA, EZH2, FAM13B, FASTKD1, FKBP8, FNDC3B, FOXJ3, GAB3, GALK2, GLG1, GPBP1L1, GSE1, HACD1, HPS1, ITGAM, ITGAX, KMT2E, LARP4, LDAH, LNX2, LRR1, MARK3, MIS18BP1, MKLN1, MSH3, MYO9B, NCAPG, NFATC3, NUP50, NUP54, PADI4, PAK2, PDCD10, PHYKPL, PI4KB, PICALM, PLPBP, POLE2, PPP4R3A, PRIMPOL, PRRC2C, PTCD3, RAD18, RAPGEF2, RASSF3, RBBP8, RBL1, REPS2, REV3L, RHBDD1, RNF10, RNF13, RNF168, RNF19A, RYK, SAFB2, SCFD1, SENP6, SETD3, SETDB2, SKA3, SLC26A8, SLC38A10, STAM, STX6, SWT1, TAF1, TAF2, TASOR, TFDP2, TFRC, TLK2, TMEM184B, TNRC6C, TOLLIP, TRIP12, UBXN4, UPF2, URI1, USP32, USPL1, VRK1, WDR20, YPEL2, ZBTB44, ZCCHC17, ZFAND6, ZGRF1, ZNF516, ZNF638
